Paper: PMC6399928
Gene lists read by software from the paper's tables and supplementary files (Rummagene). Names were converted to human gene symbols, whatever the organism studied; row order is not kept.

Column: 13045_2019_711_MOESM2_ESM.docx-0-RNF128
Caption: cycling conditions were 94 °C for 15 s, 60 °C for 30 s, and 7**2**  Table S1. Sequences of primer for real-time polymerase chain reaction (DOCX 14 kb)
Genes (6): CD44, CTTN, GAPDH, MMP7, MYC, PROM1
